Source: Rummagene, which extracts columns of genes from supplementary tables. Genes are given as human symbols even where the study used another organism, and not in the table's order.

Genes (59): CD274 GZMB NOS2 CSF1 IL2RB CXCR3 IL33 TNFSF10 SLC11A1 CLEC4C TNFSF13 FYN KIT PVR FAS TPTE C4B CEACAM8 MS4A2 SPN IL5RA IL1B NT5E NFKB1 IL3RA CD1C IL23A APOE PNMA1 LTB SOCS1 ABCB1 TPSAB1 IL33R FCER1A PTGDR2 HRH4 CD59 RNASE3 IL6ST LY9 CD24 NFKB2 PPBP CAMP CT45A1 CCR4 ITK IFNA8 JAML CCR2 IL18 SLPI CXCR6 CD27 IL18RAP ITGAL OAS3 AKT3
Column: IID3-10-e571.nxml--Gene
Caption: Four DEGs were in common between AZE/FP and FP; TPSAB1, NOS2, CD274, and TNFSF1**3**  Differentially expressed genes (p < .05) in common between treatment groupFCTPSAB1NOS2FP and AZE p = .04CD274TNFSF13FP and AZE p = .012

Genes (111): SOCS1 KIT EGR2 TARP IL13RA1 BTK IL23A INPP5D PIK3CG NFATC2 CEACAM1 IL10RA LILRB2 IL12RB1 ABCB1 HRAS MS4A1 CD27 IL4 CYSLTR2 LILRA1 IL13 ITGAL CFD CD1C FCGR2B FLT3LG FCGR1A JAK2 IL2RB CX3CL1 PIK3CD SMPD3 GZMB CCL28 CASP8 PAX5 CXCR6 NOD1 BCL2 ITK PSEN2 CSF2RB TCF7 CD1D ENTPD1 CD4 APP TYK2 TGFB1 LAIR2 RUNX3 IL2RG RNASE3 CD1A CD48 CD79A PTGDR2 FUT7 CCR3 IL4R HLA-DRA ITGB4 CD244 PTGS1 CKLF NOTCH1 MEF2C TFEB SYK IL32 IKBKE CARD9 IL2RA CFP JAML IL18R1 CD37 ITGB2 ETS1 CCR6 POU2F2 IL33R NCF4 NLRC5 CD84 MST1R LTB ITGAM CD207 CYLD CCL23 SPN IFNA8 ITGA4 FCER1A C2 HLA-DOB CREB5 RIPK2 CD79B CCND3 CXCR3 CD96 FYN DUSP6 CYSLTR1 TBX21 BTLA IRF4 CCL17
Column: IID3-10-e571-s001.docx-4-FP_AZE_FP
Caption: were consistent with previously reported findings 7 , 18 and are presented in Table **S1**  Supporting information  Click here for additional data file

Genes (125): IL17RA CD180 IRF4 C2 PAX5 PAFAH2 RIPK2 RUNX3 HLA-DMB IFIT2 CD244 RNASE3 HLA-DPB1 LGALS3 HLA-DRA CASP8 JAK3 IL13 LCP1 PIK3CG IL16 PNMA1 TPSAB1 CLEC4C APOE EGR1 OSM ITGB1 ITGA4 SYK NOS2 CYBB CCL23 CD37 PTPRC IL18 CD48 CXCR3 TGFB1 SELL TNFSF12 CYLD CD207 TYK2 BTK JAML CFP HCK SPN ALCAM FUT7 LTB IL23A MS4A1 CSF2RB FYN ITGB4 HLA-DPA1 IFI35 PTGDR2 FCER1A PECAM1 IL5RA NOD1 TNFRSF10C ISG15 ITGAL INPP5D CD163 CCND3 PSMB9 TLR1 FCGR2B NFATC2 CD1A IRF7 F13A1 NCF4 CYSLTR2 MUC1 CKLF SELPLG PTGS1 TNFSF13 JAK2 LILRB2 SMAD3 TARP CCL13 IL10RA CR1 FLT3LG HLA-DRB3 CTLA4 CD96 CLDN1 CD74 ITGB2 MEF2C IL32 CEACAM1 IL3RA CD1C PIK3CD IL2RB SMPD3 GZMB IFIT1 IL18R1 CCR3 EGR2 IL4 ICAM3 CDH1 DUSP6 TAP1 ENTPD1 CD79A ITGAM MS4A2 IL33R CYSLTR1 NFATC3 CFD SOCS1
Column: IID3-10-e571-s001.docx-5-FP_-_AZE
Caption: were consistent with previously reported findings 7 , 18 and are presented in Table **S1**  Supporting information  Click here for additional data file

Genes (7): IL18 TNFSF10 NOS2 APOE MARCO CD163 TNFSF13
Column: IID3-10-e571-s001.docx-6-AZE_FP_-_AZE
Caption: were consistent with previously reported findings 7 , 18 and are presented in Table **S1**  Supporting information  Click here for additional data file

Paper: PMC8926499
